Paper: PMC9294201
Gene lists read by software from the paper's tables and supplementary files (Rummagene). Names were converted to human gene symbols, whatever the organism studied; row order is not kept.

Column: mmc6.xlsx-Sheet_2-Unnamed_4
Caption: Table S7
Genes (2084): ACADM, IRF2BP2, G3BP2, EIF2B4, PPP1R10, NUCLEOLIN, RPL27A, KDM5B, LYAR, SAP18, NAB1, SRSF1, H4C1, TXNDC17, TMEM106B, CENPF, HP1BP3, ZFPL1, PUM3, OXA1L, RPN2, SNU13, LONP1, ABHD2, GLG1, DGCR8, UBE2L5, NOL10, NMNAT1, GMDS, FNBP4, EXOSC2, EIF5, QDPR, MICU1, ARID4B, PABPC1, SCP2, HMGCR, RUVBL1, FKBP4, CPSF2, PSMB1, SNRPD2, DHRS7, ARID1B, DSP, CLPTM1, ANAPC7, NDUFA5, GSTP1, EIF3C, RAB5IF, GALK2, TMEM256, SLC2A3, GLUD2, DCXR, ZNF292, LARP1, PRPF19, TMEM167A, COPA, HNRNPD, CISD1, DTYMK, AGPS, NAE1, CCNB3, CCT3, SRP9, SNX9, DNAJB2, MYO1C, GNAS, SOD2, CLIC1, MAIP1, LMNB2, PHLDA1, RRP7A, MAOB, SAR1A, LETMD1, HSPA4L, L2HGDH, UCHL5, GNL3, PROX1, OSBP, MACROH2A2, PDE12, RBM12, UQCRFS1, ACTN1, COPS4, ODR4, ACOT13, CHORDC1, MRPS9, ATP6V1B2, BRPF1, TES, PPIE, TUBB, CKAP5, C4B, PPWD1, PARP1, SNTB1, ADRM1, NUP93, YWHAZ, PSMC5, NIP7, BAZ1B, ACTR1A, DCPH1, THG1L, TALDO1, CDS2, NCEH1, NOC4L, ROCK1, MRPS34, KRR1, ATF7IP, TUFM, SERPINB1, PPL, NAA30, MAT2A, RPL35, RPL7A, IMP4, RSBN1, PYGB, LPP, DBT, THOC3, QARS1, APEX1, SH3GLB1, LTV1, SUPV3L1, AP3B1, STOML2, CYFIP1, SUB1, TOM1, YWHAH, KIF23, SRPK1, ACSS3, TST, USP22, RAB1B, NCOA3, TSLIG3A, GLB1L2, PPM1G, DARS1, G3BP1, PPA1, ATP2A2, DNAJA2, MTF2, ATRX, PPIA, MARS2, RPS27A, RYR2, ANXA1, HNRNPL, PSMD7, NSFL1C, CPNE3, MICOS13, RPS20, RPRD1B, SP3, TFB2M, TRIP11, MTDH, RFC5, STX5, CCT5, CPOX, NSUN3, NASP, HNRNPH1, GPI, HDAC2, RTCB, TMEM126A, NUBPL, AKR1B1, MTHFD2, GCDH, EEF1B2, ING3, LRRC8E, TP53BP1, GMPS, NCLN, WDR36, PSMD1, DHRS7B, EFTUD2, D2HGDH, GPD2, CISD3, RANGAP1, IRF2BP1, MRPS27, MYO1B, SDAD1, MCM3AP, LPGAT1, CHERP, ACLY, PAK1IP1, BMI1, HNRNPR, LLPH, PSMC1, PNP, NDUFV1, HARS1, GATD3, ELAC2, A1CF, HKDC1, ATP5PF, TSR1, GTPBP4, MTUS2, ACTN4, NBN, PSMB2, PTBP1, RPL23A, AAAS, ORC3, CSE1L, EHD1, ADNP, FAU, SYTL4, RPN1, RPGRIP1L, MGST2, SAFB2, EEF1E1, RUVBL2, DOCK7, SSR3, AP1G1, RELA, ATAD1, WDR1, DSG2, ANO10, MAGT1, UBE2V2, NCAM1, INTS13, DDX50, UBA2, HMGCL, STAG1, RFC2, ALMS1, ZNF800, SRP72, HARS2, ALG5, RAB13, MRPL44, HNRNPK, MSN, TEFM, HNRNPH2, SLC12A2, BCL9L, PPT1, POLR2A, MTCH2, DDB1, VDAC2, PDHB, ATAD3B, RHOT2, AFG1L, ARPC4, CSTF2, DDX31, EML4, SNRNP40, RUFY1, SUPT16H, ATAD3A, PGAM5, UGP2, USP14, DHX16, NOL6, AKAP8, ANXA4, DIAPH1, MAP4, ACSL4, NDUFB6, FECH, TRA2B, PRCC, NVL, RBBP5, CYB5B, MTERF3, ADAR, RPL15, NDC1, HSP90AA1, PEX3, REXO2, EZR, PPP2CA, TECR, DIS3, ABCE1, WDR75, SRSF10, SLC12A6, FITM2, NDUFAF6, NUP205, CLTB, CLPB, HJURP, RPL7L1, ABCB10, NDUFA12, PINX1, RTN3, SLC25A15, TLE3, ATP5F1A, PIK3CG, RAD9A, MCU, SERPINA1, CCT7, RPL37A, ADD3, S100P, ZC3H13, PSMA1, MYH9, ZNF12, JAGN1, MRPL1, HSPA4, CEP192, UBE2Z, EIF2S1, HM13, EED, ARFGAP1, API5, PRDX1, RNF40, ARID1A, CBX5, YTHDC1, TOMM70, PDIA5, PAWR, PRMT1, SRPRB, LYPLA1, CS, RPL14, SRSF5, EIF3I, YKT6, USP39, ABCC2, AKR1C1, ARPC1B, EXOSC7, KIAA1217, ACACA, ACAA2, RRP8, AP2B1, MRPL9, PPP1CB, RPS7, NME2, TOMM40, CTSC, STT3B, ABCC1, DDX6, AARS1, ZGPAT, DNAJC7, SPOUT1, HADHB, NT5C3A, SERBP1, CISD2, GNA11, MDH2, ZNF148, CRAT, GYG1, FPGT, THNSL1, GGCT, FEN1, PRDX5, RPL36AL, NT5DC1, COASY, CLTC, NUMA1, TBC1D24, RRS1, TPM4, CHAMP1, MCTS1, SEC61A2, SLC25A6, PRPF8, HNRNPM, PC, ARL6IP1, DDX27, UTP4, DNAJA1, EPC2, NDUFS3, EEPD1, KHDRBS1, BCAP29, ATP5PO, NUP50, COX6A1, TIMM50, RPL10, SLC25A1, PDCD11, UBE2T, RPL32, SF3A2, TAF15, TSNAX, RPL6, DKC1, SSRP1, SENP3, CLSPN, FASN, TMT1A, EIF4E, MIA3, SRBD1, YTHDF2, RPSA, PSMB5, DNAJB12, CSNK1A1, ATP6V1C1, AGMAT, LRRC47, CSTF3, BYSL, C18orf32, ELOB, PPP6R3, CAND1, UBE2I, TAF3, FASTKD1, ABCF2, DCPS, CDK7, CYP2C18, HSD17B4, NUP133, SMAD3, COPG1, MIF, NHERF1, SERPINH1, SEH1L, METTL25B, SORD, PCMT1, BRIX1, DCUN1D5, TMEM43, CARS1, RBMX, ACADVL, ZNHIT1, NEDD8, FGG, BPNT2, GLUD1, FARS2, INO80C, NUP153, OPA1, MYL6, NKTR, PRKCSH, RPS11, FDXR, SLC25A24, RNF20, GOLGA2, PTCD3, THUMPD1, UTP15, PRDX3, PPP4R3A, FUBP3, CPSF7, SAFB, DHCR7, LSM2, RBM25, CTNNBL1, EEF1A1, SSBP1, PSMD6, ZW10, WDR3, H2BC9, TM9SF3, PIP4K2C, MIX23, BRD1, TTC4, EGFR, PKP2, MFAP1, MYBBP1A, RPL30, TM9SF2, EP300, ANXA2, TPI1, U2AF2, HIBCH, PNN, NQO1, POGZ, HMGB1, PSMC3, RNF220, SBDS, TYW5, SLC25A13, DCAF1, BMS1, SP4, CYB5A, AGR2, SNRPA, TYW1, LASP1, BSG, NIPBL, MSH6, TRIM25, ARCN1, DNAJC11, STT3A, XRCC5, ZNF622, NUP107, LRPPRC, NDUFS5, AURKA, VAPB, REPS1, PSAT1, ADAM10, ADH5, ARRB2, SEPTIN7, AHCTF1, GCN1, UQCC2, BZW2, GOT2, LMNB1, PSMA5, PPIG, PLPBP, MRPS7, ADK, EIF1AX, ECHS1, EIF1, HEXB, AASDHPPT, CHDH, CEMIP2, NCAPG2, BUB3, MCUB, CHD7, SFPQ, CASP7, RPS9, MRPL13, DLAT, P4HB, RPP30, ALDH1L1, GFPT1, CCT6A, HNRNPA0, RTKN, UFL1, SLTM, PRP4K, ATG3, MAP2K3, SND1, NOL11, TIMP3, CBR4, SEC31A, AHCYL1, RPL22, ATP2B1, NDUFC2, ELOC, RANBP2, LMCD1, RPL4, AHCY, DDX39B, WDR82, ID1, FN1, STAT3, POLG2, USP7, CD46, AKAP8L, ITPR3, CACYBP, PAFAH1B1, PPIF, CDC40, H2AC14, RUSF1, NBAS, COPS2, CAP2, SPTAN1, GSPT1, LGALS1, CBLL1, TTC27, PARP8, SF3B3, WDR70, PSMD4, RBMXL1, FAM120AOS, SLC25A3, MRPL53, KIDINS220, NPM1, PPAN, UTP6, CCT8, PRKAR1A, UBQLN1, PSMG1, FAM13B, VDAC1, BCAP31, HTATSF1, BCAS2, ACTR3, POGLUT2, OGDH, UBE2N, YEATS4, HK1, RAB5C, PFN1, GANAB, ESYT2, SF3B1, SMAD4, KPNB1, CA2, ARPC1A, ANXA11, PNPO, GATM, ZNF326, ANAPC10, GLO1, CRNKL1, EEF1D, SNRPN, HINT1, EIF4B, GAPDH, ACAA1, ACOT7, ZFR, PDHX, KAT6B, HBS1L, CFL2, MRPL47, HADH, MACROD1, DHX15, GATA2, MPC2, PAICS, NAA15, ALDOA, SACM1L, DDX24, VAMP7, TPR, NSUN5, SSR2, PTRHD1, RPS24, DNAJC13, MTOR, ITGA5, COPE, RPS6KA1, REXO4, LETM1, PPP1CA, H3-7, DDX42, RPS2, BUD31, PLEC, CDC37, SUGT1, RRP1B, EIF5B, DDX21, SF3A3, MT-ATP8, NOC3L, ABCA6, RPL5, UBE2V1, JADE1, FABP5, ALDH3A2, KIF4A, CBL, HSPB1, H2BC14, PPTC7, MIPEP, NFXL1, FOXRED1, TRMT61A, LTA4H, TAF4, NAP1L1, HSPH1, NCBP1, FLNA, RACGAP1, NIFK, ATP5MK, RPL23, IPO5, UGDH, BANP, ACTA1, TIAM1, ACAD11, LMAN1, ESYT1, ALDH1A1, H6PD, UTP20, SDF4, LSM12, SF1, NME6, RCC1L, DHX36, KAT6A, EMC7, KAT14, CAPZA2, HNRNPF, RSL24D1, SRSF7, SPCS3, DDX49, ATP5PD, SMARCE1, TBP, MRPS28, ABCF3, MPST, PARK7, NAA10, TFAM, CTTN, POF1B, ARPC3, TBC1D15, ATP6V1A, SF3A1, TXN2, S100A10, CHTOP, PAXIP1, KRT18, PRPF31, ELAVL1, ACSL5, DEK, AP3D1, FBL, GTF2I, HNRNPA3, GLYR1, VWA8, KIF5B, STRAP, EXOSC10, GBP2, GARNL3, NDUFB11, NPAT, MRPS22, RBM4B, PGLS, MAPRE1, ATL3, AK4, RDH12, FAF2, CBR1, RPS15, RAB2A, DCD, TCP1, MDC1, CCAR1, GFM1, TSFM, NOP56, PMM2, CCNT1, NUDT21, FLNB, PDXDC1, RPL21, LARS1, PICALM, NARS1, HCCS, RPS8, APMAP, KMT2B, TJP1, BAG2, SHMT2, NUP98, DOCK6, LIMA1, NOC2L, NAXE, SELENOH, TUBG2, ZNF687, HSPA8, CHD4, FAM3C, NAT10, WDR5B, GSTO1, PAH, EIF3E, F2, HNRNPUL1, EHD4, SLIRP, MAT2B, PLIN3, ANP32B, NOP58, UBE2K, EIF2B3, DHODH, ABCD3, PHYH, CTR9, SEPTIN2, YARS2, VPS11, CNNM3, DDX47, RTN4IP1, SEPHS1, MMS19, WDR12, PRPF4, NPTX2, PRPF40A, RPS25, H1-5, YARS1, EP400, EXOSC3, SAMM50, TRIM33, NSD2, ORC4, RPL29, PGRMC2, FAM120A, DYRK1B, TCERG1, INTS3, PLRG1, RACK1, CLTA, VDAC3, GGH, PLD1, MLH1, PKM, PHF3, PIP4K2B, ETFA, ILF2, WASHC5, TMEM209, HACL1, RPL3, CCAR2, DDX23, ERH, MACROH2A1, OXSM, H4C7, ABCF1, CCT6B, TXNRD2, CWF19L2, CAD, VPS35, H2BC12L, GLDC, SKP1, BPHL, ZNF512, NOMO3, MCM3, AKAP12, NOB1, PFKL, PRKRA, HNRNPH3, TIPRL, CSTB, RBBP7, ABCB7, PTMA, RAE1, NUCB2, PSMB3, SEL1L, ERCC4, COX6C, TPP2, CLIP2, SURF4, PSMC6, TJP2, SARS1, MRTO4, ACSF2, BPNT1, PHB2, RPS21, HSPBP1, TRIM24, MGAT4D, MED27, AKAP17A, MAGOH, CDC27, RPL10A, NOP9, PPIB, CCDC47, FAHD2A, RPA2, AFP, MED12, GDI2, CORO1B, AASS, CLP1, SH3BGRL3, YEATS2, TIMM44, INTS11, GLS, CAPNS1, ARAP1, CCDC18, MRPL43, RBM14, TRAP1, EIF3H, AASDH, RBM39, FAM50A, TUBA1C, ECI1, EHHADH, RIF1, ATIC, CTSZ, VEZF1, AQR, MCRS1, PDS5B, DDX17, HNRNPAB, MRPL37, NARS2, MYCBP, PNPT1, DNAJB11, CLASP2, GSR, HOOK1, HDAC1, PRDX6, SEPTIN11, UBE2Q1, DCK, TXNDC5, NSD3, MGST3, SPTY2D1, YBX3, SULT1A2, KIFC1, EIF4G2, OAT, CALU, CWF19L1, HNRNPA2B1, CSNK2A2, PSMA7, RPL19, NONO, PDGFRL, MED14, PHF5A, CDK4, SMARCA5, HAT1, ACOT1, PGK1, TMOD3, ZC3H18, PDHA1, SUCLG1, NCOA2, PDIA6, KNL1, PCID2, H3C15, ASS1, SEC62, THEM4, SEC63, PEX5, MCCC1, HNRNPUL2, H3-3A, SEC23IP, ACOT8, CSRP1, TMEM87B, DNTTIP2, XPO1, ATP1B3, HYOU1, FCHO2, SGO2, FNDC3A, WDR64, AFDN, PTPRF, GRIPAP1, MYO6, GRSF1, H2BC26, GTF3C5, SIRT2, SUCLA2, HDLBP, NSDHL, RBM34, MMUT, ROCK2, PTRH2, SCARB2, ATP1A1, GOSR1, PHIP, ZFP91, TWF1, SET, BCCIP, ASGR2, RPS17, CTNND1, RHOC, MKRN2, NOP2, PAFAH1B2, HEATR1, JPT2, PWP2, HNRNPDL, ATOX1, BCKDK, TUBB4B, IK, MRPL3, TAGLN2, RAC1, UBR5, EEF1G, PRPF3, PCNA, CLGN, MRPL20, SNRPA1, AKR1A1, CYB5R1, CHCHD3, C3, ANAPC4, MEAF6, CCT2, PDIA3, VIM, SMU1, TMLHE, HACD3, UHRF2, TOR1AIP1, LDHA, RPS3A, CORO1C, STUB1, LOC102724594, KARS1, SNX8, RRP1, SMPD4, NPC2, ALDH9A1, AP1M2, EIF3L, RPS6, MTAP, ARHGDIA, CFL1, MRPL39, ACIN1, GNL3L, NOM1, SLMAP, MDN1, CAPZA1, LRRC8C, DDX39A, TRMU, NIPSNAP2, TM4SF1, CABIN1, SMARCA2, ZCCHC9, COLGALT1, XRN2, HYPK, UTRN, EIF2A, PCYOX1, PURB, CDK12, CD151, NOLC1, PSPC1, ADSL, DYNC1H1, RPLP0, NUTM2D, IMPDH2, NDE1, GCLM, ENO1, RPL27, CIAPIN1, PRIM1, PLOD3, THYN1, UTP3, ACE, GRB2, DYNLL1, VCL, CANX, FCF1, CNP, RAB1A, GMEB2, RPF2, AGL, PGM3, BANF1, HSD17B11, RCC1, H2BC5, UQCRC2, SLC1A5, MCM6, SMC4, KYAT3, CDK1, SLC27A4, HSD17B12, RBX1, TRAPPC5, RPL18A, TAF6, GSTM3, PCYT2, OGT, HSD17B10, RAB10, INTS4, FERMT2, RBM12B, ARHGEF2, GET4, HNRNPA1, NT5C2, LIN28B, NPTN, RPL18, BAIAP2, SYNCRIP, ALDH2, RPL26, MRPL46, BOP1, CHMP2A, SON, ASCC3, CDC42, RCOR3, GOLGB1, NMT1, XPO7, RPL11, CARS2, ZRANB2, ELOA, TMX1, RALY, IARS2, EDC4, SLC38A1, GSS, RBM17, LCLAT1, SUMO1, FNBP1L, PRMT3, ALDH6A1, PRCP, HNRNPC, PSMA3, BRD8, SCYL2, MDH1, DDX5, TRA2A, NSA2, GRPEL1, NADK2, SRP68, EPB41L1, YWHAB, POP4, KPNA6, CUL1, TMEM214, PYGL, PSMD12, H2BC18, UPP1, CHD1L, PCBP2, A2M, GATAD2B, PDIA4, FH, SPATS2L, EIF2S3, CSDE1, DHTKD1, SEC24B, SLC25A5, TATDN1, CREB3L2, PRORP, STXBP2, MYO1E, TPD52L2, NAT2, GHITM, NUDC, GDAP1, MRPS35, RAD50, H2BC15, MYDGF, SMARCC2, PKDREJ, PSMD11, DDX3X, DHX9, GSTK1, U2SURP, ECH1, CACNA1S, ALYREF, SEC23A, RPS10, WDFY1, RBBP4, CHMP1A, NDUFS2, PSMD8, COMT, EXOSC1, CENPV, EIF3M, UBE3A, AATF, TAF5, PSMA4, FGA, MRM3, HS2ST1, MATR3, TRIP13, GNPNAT1, GPT2, TPT1, PHAX, MPZL1, USP5, PRLHR, RPL28, UBA3, GAR1, RRBP1, JADE2, RAB35, HMGA1, EIF3B, RAB21, RPL12, CTSD, MAD1L1, COPB2, UBA6, NLN, MSH2, SRSF3, ATP5F1B, PTGES3, BCKDHA, PRKDC, DAP3, GDPD1, GTF2H1, SLK, FOXO4, IARS1, MTHFD1L, STMN1, PPP1R12A, RBM10, CLINT1, SQOR, EIF4A3, DDX46, ARHGEF12, IDH1, TACO1, H2AZ2, CPT1A, C1QBP, EMC1, KMT2A, PGAM1, DYNC1LI1, SPCS2, ATP5PB, WDR77, ACOX1, UBA1, ME2, RPS5, FAHD1, PCGF2, RPL34, CLPP, NUP214, RPF1, AP3S1, RIDA, HSPE1, RPS4X, RRP15, NAA50, PECR, DYNLL2, EIF4A1, ACO2, TRMT10C, SUZ12, H1-0, ARHGAP5, DDX1, SMC2, CFAP20, H2BC13, SCAF4, ATP5MJ, CD59, POLR1A, MRPS31, BLVRB, COPZ1, TMX2, RPS16, PGM2, MYOF, SLC12A7, GUK1, SQSTM1, INO80D, ACSL3, G6PD, PEBP1, IDH2, ERP29, H2BC21, NSUN2, POLR1D, NDUFV2, AP2S1, NDUFB3, VAPA, TMPO, NOL9, KDM6A, PSMC2, ACAT1, YWHAQ, PUF60, ERO1A, USP9X, VCP, SPTLC1, FARSA, ARFGEF2, FARSB, CEBPZ, DCTN6, MMGT1, SPTBN1, TOP2B, PTDSS1, IVD, RMDN1, CAPZB, SGTA, SIN3A, DDX54, USO1, KIN, MAGEA4, NDUFS6, NFAT5, NME1, DDX10, SLC25A11, FKBP1A, ATP5IF1, MSL1, AREL1, SNRPB2, ZMPSTE24, TAF1, LBR, SMARCA1, MRPS23, ZMYM3, PCK2, NIPSNAP1, CALM3, RPS18, TFIP11, PSMC4, KANSL1L, S100A14, SRRT, CKAP4, RPL7, TFRC, LGALS3, ULK2, TARS1, TUBA4A, GEMIN5, AFG3L2, NNMT, H2BC4, ATR, GNAI3, ELMOD3, CLCC1, CAMK2D, BKGD, MECR, TKT, DARS2, MRE11, IL18, PSME4, UBTF, COIL, MCM7, CTPS1, CTDNEP1, HMBS, FIP1L1, STARD9, MRPL27, THOC1, AIMP2, ESF1, CPT2, RPL8, RBM28, ECHDC1, MRRF, NDUFAB1, TCOF1, SMARCD1, SERPINB6, TTC3, MRPL33, AKAP1, ASNS, VTN, SUGP2, DUT, FAM76B, PPIL4, IGF2BP1, DIABLO, PTPN1, NXF1, H1-2, SSB, BZW1, CAT, RAB8B, GRHPR, CMTR1, SMC3, UTP25, PPIL1, WDR46, GOLT1B, PGD, HSPD1, CENPB, ACTR2, STRN3, CAP1, CTNNA1, URB1, LAMTOR1, MCM5, NUP88, FHL1, PPID, CASK, IGF2R, GOT1, SMCHD1, HSPA5, ECI2, FSCN1, RPL17, SRRM1, CMAS, SLC30A7, ETFB, AHNAK, PTPMT1, ATL2, MINPP1, ILK, UTP14A, NFKB2, ARPC2, SEC24C, ERCC3, RRP12, SDHA, TOP1, MRPS17, IQGAP1, GFM2, AIMP1, YLPM1, NLE1, NSF, MACF1, BAG6, DDX56, MAVS, THOC2, SRFBP1, DLGAP5, RTRAF, VIL1, CD2BP2, WDR4, HDHD3, MOV10, RPS19, PDCD6IP, UQCRB, RPL38, HUWE1, MVP, BAIAP2L1, DPAGT1, MTARC2, PI4KA, KLC1, UBFD1, SF3B2, ACBD5, DCTN1, RPL35A, YWHAE, LMAN2, HMGCS1, BRD4, PTPN11, SERPINB9, ZC3H15, CPSF3, FAAH, AAMP, EIF3A, CPSF4, JUP, RPL31, NUP85, ATP5F1E, GLOD4, TVP23B, SEC11A, COX4I1, PRKAG1, HMOX2, RCC2, RAB11A, MRPS18C, PSMA2, AK2, RBM8A, TLN1, JADE3, TARDBP, PSMA6, PLEK, GNPDA1, HADHA, LACTB2, RPS27, EEA1, MRPS18A, XRCC4, RSF1, DECR1, LRRC59, USP49, TMED9, ETHE1, UPF1, STXBP3, CTNNB1, WIZ, DDX18, WDR43, STIP1, PCBP1, EI24, CALR, CELF1, ACOT9, ORC1, ZCCHC7, PPA2, PPCS, TPX2, PEX12, MTHFD1, CKB, PSMD13, DDX52, TOP2A, PDSS2, OCIAD1, ACAD9, ING5, SDHB, CUL4B, ABHD10, EPB41L5, ZWILCH, EPHX1, BCLAF1, AP2A1, CGN, OSTM1, BTAF1, WARS1, AP1B1, MTREX, SMARCC1, MAFK, PHGDH, PYCR1, RPS12, RSL1D1, MCAT, DHX30, CNN3, CHD8, PCM1, IDE, XPNPEP3, UXS1, PDE8A, NOP14, FADD, RPL13, IDH3B, GMPPA, SNX1, H3-4, PABPN1, MAP4K4, RARS1, FXR1, EIF4G1, NANS, FBXO11, AIFM1, PLAA, RHOA, DBI, PRKAR2A, ACTG1, KMT2C, HPRT1, GNPAT, TBL2, LMNA, EXOC3, STRN, SRP54, ETFRF1, EBNA1BP2, CBX3, ILF3, ERLIN1, RNF216, MTUS1, XRCC6, PDLIM1, PSMD14, MTHFS, NPEPPS, CDC23, MKI67, PRKCI, LACTB, NUP188, DLST, ARG2, PSMD3, TMF1, PSMD2, CALD1, NNT, LARS2, PHF6, POLDIP2, PGM1, EIF2S2, AMPD2, EEF2, OSGEPL1, CHUK, DHCR24, MED1, ZFY, GSTM4, ITPR2, SNX2, FKBP3, NTPCR, PTBP3, AHSA1, ABHD17B, QSER1, FNDC3B, CPNE1, PABPC4, MRPL18, RAN, MGME1, NOP16, ZC3HAV1L, NFS1, GBE1, ZMYND8, SEPTIN9, WDHD1, EPB41L2, CYCS, RPL24, GPS1, HSPA9, ABAT, DNMT1, DSTN, NDUFA8, HDGF, CUL3, UACA, RAD51AP2, FTSJ3, EIF5A2, CCDC59, BRD2, FANCD2, OLA1, POLR2B, AK3, DAGLB, PPP1R14C, TXN, RPA1, NIPSNAP3A, RPS13, SYNE2, DLD, SPRYD4, UBN2, PMS2, H2AZ1, AP2M1, TNPO1, MRPL28, RBPJ, SUPT5H, SNRNP200, KTN1, PRPF40B, MED6, TMED10, KCTD14, CSNK1D, TRIM28, CTSA, CDK11B, YTHDF3, IPO7, KAT7, NUP160, AKR1C3, BAZ1A, CPS1, LAP3, SLC3A2, ATP1B1, ING4, ALDH1B1, PRPS1, EMC3, GTF3C4, TSN, SOD1, FDPS, HDHD5, LIG3, ALDH4A1, TMX3, APRT, THOC6, SAE1, SUCLG2, ALG2, ANLN, WARS2, MRPS2, DNM2, DCTN2, EMG1, EPRS1, TIMCC, GGCX, GNB1, SRSF9, PIN4, HK2, HSPA1B, IMMT, PARN, XRCC1, DNAJB1, VARS1, RAB14, BRD3, PACSIN2, BAZ2A, NEK9, TOR1AIP2, RECQL, NRDE2, HSP90B1, RPS3, MARS1, GBF1, CREBBP, UBE4A, KAT5, ETF1, PLPP2, SLC4A1AP, NARF, GALR1, SART1, SMC1A, POFUT2, GTF2H4, REEP5, GARS1, DAZAP1, NUP35, DNAJC16, PES1, MRPL12, ATAD2, THRAP3, RTN4, CTBP2, HNRNPU, THOC5, CDC5L, GDF15, H2AX, HSP90AB1, UTP18, ALDH7A1, FUBP1, USP15, ALDH5A1, GPKOW, DBR1, CYC1, UTP11, CPSF6, WDR33, CLYBL, RETSAT, CCDC171, MCM4, DNAJC3, SRPRA, NUFIP2, RLF, RRP9, PRPF6, RABGGTB, MTRR, PFDN5, SSR4, GORASP1, ALDH18A1, POR, PMPCA, PSME3, PAPOLA, CCT4, COPB1, SNRNP70, IDH3A, RPS14, METAP2, PEPD, GRWD1, NACA, RING1, TMED5, PAXBP1, UGGT1, ELOVL5, UBE2M, BLVRA, BRPF3, CLEC4F, PPP4R2, EIF3D, PDS5A, H2BC3, FKBP2, PFKP, ATP5F1C, VAMP8, TEX10, HCFC1, ESD, CRYZ, SEPHS2, MCCC2, GAPVD1, TBL3, MOGS

Column: mmc6.xlsx-Sheet_3-Gene_name
Caption: Table S7
Genes (1017): RPL6, CYB5A, CCAR2, RPS12, PLOD3, MYBBP1A, PRPF6, S100A14, ATP5PO, CPT2, SQOR, NUP188, BPNT2, USP7, IPO5, ATP2B1, CBR1, ADRM1, HSP90AB1, PSMD13, CTNND1, RPL13, DHX16, EIF3B, EIF4B, ABCF3, RALY, CPT1A, ATP6V1A, SEC31A, ELOB, SRRT, RAB35, ATOX1, UBA2, LONP1, ACTR3, AFG1L, CTTN, CDK11B, IDH1, STIP1, HNRNPH1, PRDX3, NUP160, ZMYND8, MTERF3, USP39, NANS, TBC1D15, THOC1, CAP1, ARID1B, PRPS1, RCC2, IMPDH2, SPTLC1, ATG3, CPSF2, HNRNPUL2, CISD2, POGLUT2, VCL, EMC3, PWP2, SAMM50, SH3GLB1, PLRG1, GANAB, PSMB1, TMED5, RPA2, CLINT1, LDHA, LPGAT1, HNRNPU, HNRNPA3, ASNS, LMNB2, EHHADH, CTNNBL1, DNMT1, GLYR1, SLC3A2, RAD50, TRMU, SEPTIN7, FKBP1A, ADSL, EEF1G, SRPRB, CELF1, STXBP2, KYAT3, ATAD3B, NSDHL, RPS13, PDHA1, HARS1, DDX21, UTP18, WDR33, HNRNPC, PDXDC1, SF3B3, ACSL4, GARS1, HDGF, DNAJC7, ARHGDIA, EIF2A, BCAP31, SAFB, PSMC5, CENPV, SLK, PFKL, SOD1, PSMC3, SUCLG1, SBDS, SCP2, LRRC47, PSMD7, OSBP, ATP1B3, PRPF19, RPN2, ALDH2, MIF, GGCT, HDAC1, TSN, SERPINB6, DCUN1D5, CALD1, IMMT, PEX3, PUF60, DDX49, CD59, ACAT1, NASP, PSMD12, STUB1, HNRNPA2B1, CLCC1, NIP7, SEC23A, AKR1C3, MTCH2, AIFM1, KAT7, THOC5, NNMT, COPG1, HNRNPF, RBM17, UTP4, CORO1C, BCAP29, EED, DIABLO, AHNAK, GSPT1, ARPC2, AP2A1, PAXIP1, CHAMP1, PNN, RPS27, EIF4G1, TAF5, ATIC, TLN1, RBBP4, AP2M1, SLC27A4, NONO, VAPB, EIF3H, RBM12, RTN4IP1, UGP2, CPSF7, CSRP1, YWHAB, TKT, BAZ1B, RFC2, OCIAD1, STT3A, ARHGEF12, UBQLN1, PRPF4, GNAI3, MYOF, MRTO4, TM9SF2, NOC3L, CDC5L, PSMC6, MMS19, MED1, NIPSNAP2, PRKAR1A, EIF3L, MDH1, INTS4, XPO1, ABCC2, GFPT1, PTGES3, PTBP1, FNDC3B, TMF1, NEK9, MDH2, FARSB, HSPA8, FUBP1, ERO1A, PPIB, MGST2, NT5DC1, GOLGB1, ECHS1, PTPRF, DDX46, MRPL37, RPL26, EIF4G2, PSMA6, SERBP1, MRPL46, LLPH, ATP6V1B2, UTP15, CYB5B, ARID1A, ACTR2, ADH5, EFTUD2, SPCS2, DCTN1, ADNP, TALDO1, SF3B1, OPA1, RACK1, HSPH1, ATRX, SNRNP40, HNRNPR, PRKCSH, EI24, WDR3, CEBPZ, FIP1L1, GATM, ACTG1, RTCB, PSMD11, TRAP1, FERMT2, NARS1, RBM25, CKAP4, KPNB1, UCHL5, BAG6, LIG3, HDAC2, RUVBL2, NAA15, NPM1, VDAC1, DLD, PRPF40A, PTDSS1, AKAP12, CA2, REEP5, PARN, GCN1, PPP1CB, CCT7, PGAM1, MPC2, GDI2, DIAPH1, NDUFA12, TRIM28, GFM2, SFPQ, ACSL5, MTHFD1L, NAA50, COPB1, PRDX1, EIF2S3, TSNAX, VDAC3, CFL2, CSNK1D, IARS1, HACL1, NOC4L, LGALS1, FSCN1, HNRNPD, SEH1L, PSMG1, RPL38, ENO1, EPB41L2, POR, CCAR1, GOSR1, NOP56, NIPSNAP1, APEX1, GBF1, SPTAN1, SARS1, ACTA1, SLC38A1, TUBB, EEF2, HSPA1B, BMS1, ANLN, UBE2I, MOGS, TMT1A, SLC4A1AP, U2AF2, LMNA, MTHFD2, HADHB, TPT1, TMEM256, SRP9, STT3B, PLEC, PSMD3, SRSF7, BCAS2, CTPS1, AMPD2, OLA1, RPF2, SNRPB2, HSPB1, EEA1, ACOT8, CASK, SEPTIN9, RHOT2, CAND1, SACM1L, SMCHD1, BAG2, EEF1D, CCDC47, PSMD2, SF3A2, MOV10, UFL1, CUL4B, PSMC4, ARPC1A, PPM1G, RELA, ZC3H15, RSL1D1, RPL7, CALU, STRN3, REPS1, NUP98, RANGAP1, TES, GLS, SEL1L, YTHDC1, KARS1, CKAP5, EIF2S2, NOL11, NLE1, MCCC2, SF3A3, DDX50, VAMP8, DHCR24, COPS4, TCERG1, SMC1A, CRYZ, SMC3, RPS19, CUL1, DDB1, THOC6, APMAP, NUCB2, YWHAZ, RAE1, RANBP2, CFAP20, SENP3, PGM1, ESF1, FKBP3, WDR75, PABPC4, TMED9, HNRNPDL, STRN, MRPS34, ANXA2, STOML2, SMARCC2, AKR1C1, RPA1, SMARCE1, ESD, RING1, KIFC1, LMNB1, MTDH, MACROD1, MYDGF, RPL3, NCBP1, ITPR3, DDX1, NFAT5, MACROH2A2, UTP20, SSRP1, CEMIP2, PDIA3, GMPPA, HAT1, ERP29, DHX9, SEC23IP, VCP, SNU13, TMEM87B, YTHDF2, PTPN11, RAB13, PSPC1, URB1, UTP3, BLVRA, PIP4K2C, JUP, VPS35, PGRMC2, POFUT2, MAGT1, TMEM209, UBE3A, NOL6, MACROH2A1, RAB14, NUDC, GPD2, PSMC1, TECR, YWHAH, ATP1B1, SLMAP, EXOSC7, QARS1, MMGT1, RPN1, FKBP4, DARS2, VDAC2, EIF1AX, EGFR, ABCD3, RETSAT, PFDN5, ATL2, KLC1, ACTR1A, ASGR2, RPSA, PGK1, DDX39A, ESYT1, RPS21, EP300, GRB2, LYAR, GLOD4, COPE, CFL1, PRKCI, PDIA6, TPI1, G3BP1, DNAJC16, PDCD6IP, GNA11, ANAPC10, SF3B2, SCAF4, CTSA, IQGAP1, ACAA1, POLR1A, ALDH1A1, PCMT1, SUMO1, FTSJ3, VIM, PHB2, NXF1, TRIM33, PSMA2, EEPD1, ZMPSTE24, AIMP2, OGT, DDX6, PGD, NUP205, AQR, MYH9, GLUD1, SUGT1, TXNDC5, TMX1, AP1B1, CCT8, POLR1D, TOMM70, PGAM5, PPIG, PSMA3, TPR, NUP85, NOLC1, CAPZA2, NUP50, CTNNB1, NME1, TOMM40, EIF3I, ALG2, TBL3, ECI2, GRWD1, RPS3, MRPL39, AKR1B1, ELOC, ECHDC1, CANX, SNRNP200, PSMB5, SERPINH1, USP9X, EIF4A1, MATR3, TAF15, CAP2, MTAP, THOC3, SLC2A3, GSTM3, PKM, HCCS, ODR4, BCLAF1, FNBP4, IGF2BP1, CISD1, USP14, PHAX, VWA8, RBM39, HMGCL, ATAD3A, NUCLEOLIN, OAT, UBE2V1, NBAS, ABCE1, DOCK7, PAFAH1B2, PES1, DCPS, GDPD1, AK2, PICALM, CDK7, SH3BGRL3, CKB, ADAR, DSG2, RHOA, DYNC1H1, PRKAR2A, ITGA5, ZC3H18, DSP, MED14, FARSA, SLC25A3, PHF3, CALR, TPM4, SEC63, TUFM, S100P, MCM6, CDK1, GEMIN5, ACIN1, RECQL, SMPD4, AIMP1, GATD3, EIF3A, HKDC1, ADK, LRPPRC, AGR2, CIAPIN1, MED27, WDFY1, SAE1, RPL27, MCM4, PKP2, RRP9, HSPA4, PCNA, PSMD8, TOP1, BRIX1, RTN3, DKC1, PRMT1, TRMT61A, P4HB, IK, TPX2, FGG, UBE2N, KTN1, GLG1, PPP1CA, SNRPA, ERH, FECH, COPB2, WDR70, HSP90AA1, HNRNPK, NUP133, HEATR1, PPT1, THUMPD1, LACTB2, THG1L, DNM2, IARS2, MRPS35, CNN3, PSMD6, SGTA, EIF4E, BUB3, TMEM214, STMN1, PHGDH, ACOX1, SDHA, RPL12, RPL5, STRAP, MRPL43, TPD52L2, PRDX5, PRP4K, RPS7, LAMTOR1, RAB8B, AHCY, CSTF3, CCT6A, TSLIG3A, LACTB, MDC1, FHL1, HSPA9, HYOU1, PDS5B, RARS1, DLST, SMC2, BCCIP, PRPF8, PLPP2, EEF1A1, GNB1, RPS3A, GMPS, PLD1, GRHPR, ACSL3, ARHGEF2, PTPN1, CTNNA1, RPS27A, SUCLA2, RCC1, NPEPPS, DDX39B, ILF2, AGL, ATP5F1A, CMAS, JAGN1, AP2B1, SIN3A, RABGGTB, MACF1, OGDH, SMU1, SEC24C, XRCC5, GAPDH, CYCS, PGLS, PDS5A, EEF1E1, SERPINB1, CAPNS1, ABCC1, PPP1R12A, CHORDC1, DAZAP1, NME2, CNP, CDC42, DNAJA1, FASN, SERPINB9, ILF3, ZFPL1, BOP1, CPS1, L2HGDH, HSD17B4, ASS1, LSM12, TCP1, ELAVL1, AGPS, BTAF1, ITPR2, UTRN, ANP32B, AKAP8, CPNE3, YWHAE, DDX23, MAD1L1, RBM14, HSP90B1, EZR, MINPP1, LGALS3, RNF40, IDH3A, THOC2, ECH1, ACBD5, SEPTIN11, CCT2, ATP1A1, FABP5, SYTL4, SUPT16H, NUP88, CDC23, SRSF1, HBS1L, PCID2, WDR4, TFRC, SNRNP70, CDC37, GTF2H4, WDR12, NHERF1, PAFAH1B1, CPOX, RPS8, HSD17B11, GSTO1, DSTN, HSPD1, DNAJC13, ANXA11, EEF1B2, CLTC, DHX15, CDS2, CTSZ, HSPA5, EIF3E, HADHA, SMARCC1, UBA1, SORD, S100A10, NADK2, SLC25A6, NOP58, COPS2, MRPL3, ZW10, PNPO, TCOF1, PAK1IP1, ALDOA, DARS1, MCM3, PGM3, RPL29, PSMD1, PAICS, EIF3M, HNRNPH2, SMAD4, UGDH, NUP107, FAF2, NDUFS6, MYO1C, MYO1B, ACTN4, LASP1, RBBP5, PTMA, ACTN1, SF1, RBMX, TM9SF3, KHDRBS1, RPS16, GNPAT, DHRS7, DNAJB1, FNDC3A, MSN, PDIA4, LMAN1, PARP1, PRKRA, SMC4, THRAP3, STX5, AAMP, ARPC1B, HNRNPA1, AAAS, HINT1, TEFM, ATL3, NOP2, FBL, GPI, CAPZB, CYP2C18, PSMC2, MICU1, MTREX, EPRS1, NAA10, ACLY, PCBP2, PHF5A, ACAA2, PPA2, CLIC1, CAD, ANXA4, DCPH1, AP2S1, HOOK1, WARS1, PPA1, NUDT21, PUM3, GBE1, RRP12, ESYT2, CALM3, CYC1, MYO6, EIF3C, ERLIN1, TWF1, INTS3, PCK2, DYRK1B, HNRNPL, NUP214, PPWD1, SAFB2, MCM3AP, PSAT1, GGCX, FLNA, EMC1, GOLGA2, ATAD1, CCT5, DDX18, HSPE1, PDLIM1, SQSTM1, TMPO, PRKDC, CLPB, MSH2, SET, EPB41L1, ATP5PD, EIF2B3, ETFA, SNX9, RSF1, UPF1, ARPC3, SEC11A, ATF7IP, PLPBP, EIF4A3, SLC25A24, PSMA1, SNX1, MAVS, SKP1, VAPA, PSME3, SRP72, AHCYL1, RAN, EIF5B, EXOSC1, DDX42, HADH, TARS1, PRCP, SURF4, SOD2, DNAJC3, RBBP7, MKI67, HIBCH, SF3A1, RAB2A, NOC2L, REXO2, HUWE1, PPIL4, GOT2, TSFM, PFN1, DDX17, ATAD2, RMDN1, RPS10, NSUN2, SSB, LRRC59, BPNT1, ALDH1B1, REXO4, ECI1, KRT18, RPS6KA1, LTA4H, CARS1, PSMD14, MAPRE1, RPL10A, CCT3, TOM1, SLC25A5, G3BP2, TBL2, HSPBP1, TNPO1, IDH2, AKAP8L, SPTBN1, HNRNPM, ATP2A2, CHMP1A, COPA, CSNK2A2, WDR1, ARCN1

Column: mmc7.xlsx-Sheet_2-Unnamed_4
Caption: Table S8
Genes (100): GATD3, LACTB2, HADHA, NUP85, PSMD7, KRT18, TECR, MYO1C, PRKDC, CCT8, NIPSNAP1, ECH1, SLC25A6, TALDO1, EEF1D, SPTAN1, GLUD1, SLC25A5, DLST, SAMM50, HADHB, GAPDH, SPTBN1, AGL, DLD, UGDH, SLC25A3, GPI, FASN, ETFA, LMNA, HACL1, HSPE1, ATP5F1A, GRHPR, PGM3, CPT2, ACAT1, OGDH, CLTC, EI24, ALDH1A1, VDAC1, NUP188, PRDX3, ACTR3, LMNB1, SACM1L, NDUFS6, CASK, NSDHL, SRP72, ATP5PD, ECI1, NADK2, PPA2, ESD, NUP205, PHGDH, GMPPA, ECHS1, PCK2, CRYZ, PSMD8, PSMA1, MIF, SDHA, PSMA2, DARS2, GGCT, CPS1, RPS3A, YWHAE, STOML2, FERMT2, SOD2, HSD17B11, AP1B1, HSPA8, MDH2, NIPSNAP2, CISD1, CPT1A, PGK1, LTA4H, IDH2, LDHA, RPL10A, HSPD1, RPS21, ATP5PO, REEP5, CLPB, MPC2, PSMD6, HSPA9, GOT2, DIABLO, MCCC2, SUCLG1
